Paper: PMC8966960
Gene lists read by software from the paper's tables and supplementary files (Rummagene). Names were converted to human gene symbols, whatever the organism studied; row order is not kept.

Column: hs9-6-e705-s001.xlsx-Table_S2-Complete_gene_set
Genes (307): ABCA13 ABCC6 ABCD2 ACTB ACTG1 ADAP1 AKAP6 ALDH18A1 AMOT ARHGAP29 ARID1A ARID5B ASCC3 ASXL2 ATM ATP13A4 B2M BARX2 BCL10 BCL11A BCL2 BCL2L1 BCL6 BCL7A BCOR BIRC3 BIRC6 BRAF BRPF1 BRWD3 BTG1 BTG2 BTK C2CD3 CARD11 CCND1 CCND3 CD19 CD274 CD58 CD70 CD74 CD79B CD83 CDC50A CDKN2A CHD2 CHST2 CIITA CISH CLTC COL13A1 COL24A1 CREBBP CSF2RB CSMD3 CTNND2 CXCR4 CXCR5 DAZAP1 DDX3X DDX60 DHX58 DIAPH3 DNMT3A DOCK8 DSC2 DTX1 DUSP2 DYNC1H1 EBF1 EDRF1 EEF1A1 EGR1 EHMT2 EIF4A2 EMD EP300 EPB41 EPHA7 ETS1 ETV6 EZH2 FADD FAS FAT4 FBXO11 FBXO38 FCGR2A FCGR2B FCGR2C FCRLA FLT4 FOXC1 FOXO1 FPGT GCNT4 GCSAM GNA12 GNA13 GNAI2 GPR137C GRHPR GRIA4 GRIN3A H1-2 H1-3 H1-4 H1-5 H2BC12 H3C2 H3C4 H4C11 H4C3 H4C5 H4C8 HCFC1 HDAC4 HEXIM1 HLA-A HLA-B HLA-C HLA-DMB HNRNPD HNRNPU HVCN1 ID3 IDH2 IFNL3 IGLL5 IKBKB IKZF3 IL10RA IL13RA1 IL16 IL1RAPL2 IL4R ING1 INPP5D IRF2BP2 IRF4 IRF8 ITPKB JAK1 JAK3 JUNB KCNQ3 KLF2 KLHL14 KLHL21 KLHL42 KLHL6 KMT2A KMT2C KMT2D LAMB1 LCOR LMF2 LMTK2 LRRN3 LTB LTBP3 MAF MAGEC2 MAP2K1 MAPK6 MCL1 MED16 MEF2B MFHAS1 MPDZ MPEG1 MS4A1 MSH6 MYC MYD88 NBPF6 NCOR1 NCOR2 NEK1 NF1 NFATC3 NFKB1 NFKB2 NFKBIA NFKBIB NFKBIE NFKBIZ NLRP4 NOL9 NONO NOTCH1 NOTCH2 NSD1 NUP214 OSBPL10 P2RY8 PABPC1 PCBP1 PDCD1LG2 PIK3C2G PIM1 PIM2 PLCG2 PLXND1 POM121L12 POT1 POU2AF1 POU2F2 POU4F3 PPP1R9B PRDM1 PRDM16 PRDM9 PRKCB PRKDC PRRC2C PRUNE2 PTBP1 PTEN PTPN1 PTPN6 PTPRN2 RAC2 RB1 RC3H2 REL RELB RELN RFTN1 RGS1 RHOA RIBC2 RNF217 RRAGC S1PR2 SEC24C SEMA3E SETD1B SETD2 SETD5 SETDB1 SF3B1 SGK1 SGPP1 SHCBP1 SHISA6 SIAH2 SLC1A5 SLC6A3 SOCS1 SPEN SPIB SPOP SPSB4 SRSF1 SRSF2 STAT3 STAT5B STAT6 TAB1 TAF1 TAP1 TBC1D4 TBL1XR1 TCF3 TET2 THRA TIGD3 TIPE3 TMSB4X TNFAIP3 TNFRSF14 TNIP1 TNRC18 TOPBP1 TOX TP53 TP53BP1 TP63 TP73 TRAF1 TRAF2 TRAF3 TRIP12 TRPS1 TRRAP UBE2A UBR5 USP5 USP7 VMP1 WDFY3 WDR24 WEE1 XBP1 XCR1 XPO1 YY1 ZC3H12A ZC3H12D ZEB2 ZFP36L1 ZNF217 ZNF423 ZNF516 ZNF608

Column: hs9-6-e705-s001.xlsx-Table_S2-DLBCL_Panel_only
Genes (94): ACTG1 ALDH18A1 BCL10 BCL11A BCL2L1 BCL6 BCOR BIRC3 BRAF BTG2 BTK CCND1 CD19 CD74 CDKN2A CHD2 CHST2 CLTC CXCR4 DAZAP1 DNMT3A DOCK8 DTX1 EDRF1 EIF4A2 EPB41 FAT4 FBXO11 FCGR2A FCGR2B FCGR2C FCRLA FOXC1 GNA12 GNAI2 GRHPR H1-2 H1-3 H1-4 H2BC12 HLA-A HLA-C HLA-DMB HNRNPD HNRNPU HVCN1 ID3 IDH2 IGLL5 IL10RA IL16 ING1 JAK3 KLHL14 KLHL21 KLHL42 KLHL6 LCOR MED16 MPEG1 NFKB1 NOL9 OSBPL10 PABPC1 PLCG2 POT1 PPP1R9B PRDM1 PRKCB PRRC2C RAC2 RB1 REL RFTN1 RRAGC S1PR2 SEC24C SF3B1 SLC1A5 SPIB TAP1 TNRC18 TOX TP63 TP73 TRIP12 TRRAP UBR5 USP7 WDR24 ZC3H12A ZC3H12D ZNF516 ZNF608

Column: hs9-6-e705-s001.xlsx-Table_S2-HL_GZ_Panel_only
Genes (138): ABCA13 ABCC6 ABCD2 ADAP1 AKAP6 AMOT ARHGAP29 ASCC3 ASXL2 ATP13A4 BARX2 BRPF1 BRWD3 C2CD3 CD274 CISH COL13A1 COL24A1 CSF2RB CSMD3 CTNND2 CXCR5 DDX60 DHX58 DIAPH3 DSC2 DYNC1H1 EEF1A1 EGR1 EHMT2 EMD EPHA7 FADD FBXO38 FLT4 FPGT GCNT4 GCSAM GPR137C GRIA4 GRIN3A H1-2 H1-3 H1-5 H3C2 H3C4 H4C11 H4C3 H4C5 H4C8 HCFC1 HDAC4 HEXIM1 IFNL3 IKZF3 IL13RA1 IL1RAPL2 INPP5D JAK1 KCNQ3 KMT2A KMT2C LAMB1 LMF2 LMTK2 LRRN3 LTB LTBP3 MAF MAGEC2 MAPK6 MCL1 MFHAS1 MPDZ MSH6 NBPF6 NCOR1 NCOR2 NEK1 NF1 NFATC3 NFKB2 NFKBIB NLRP4 NONO NSD1 NUP214 PCBP1 PDCD1LG2 PIK3C2G PLXND1 POM121L12 POU2AF1 POU2F2 POU4F3 PRDM16 PRDM9 PRKDC PRUNE2 PTBP1 PTPN6 PTPRN2 RC3H2 RELB RELN RGS1 RIBC2 RNF217 SEMA3E SETD5 SETDB1 SGPP1 SHCBP1 SHISA6 SIAH2 SLC6A3 SPOP SPSB4 SRSF1 SRSF2 TAB1 TAF1 TBC1D4 THRA TIGD3 TIPE3 TNIP1 TOPBP1 TRAF1 TRAF3 TRPS1 USP5 WDFY3 XCR1 YY1 ZEB2 ZNF217 ZNF423

Column: hs9-6-e705-s001.xlsx-Table_S2-Both_Panels
Genes (77): ACTB ARID1A ARID5B ATM B2M BCL2 BCL7A BIRC6 BTG1 CARD11 CCND3 CD58 CD70 CD79B CD83 CDC50A CIITA CREBBP DDX3X DUSP2 EBF1 EP300 ETS1 ETV6 EZH2 FAS FOXO1 GNA13 HLA-B IKBKB IL4R IRF2BP2 IRF4 IRF8 ITPKB JUNB KLF2 KMT2D MAP2K1 MEF2B MS4A1 MYC MYD88 NFKBIA NFKBIE NFKBIZ NOTCH1 NOTCH2 P2RY8 PIM1 PIM2 PTEN PTPN1 RHOA SETD1B SETD2 SGK1 SOCS1 SPEN STAT3 STAT5B STAT6 TBL1XR1 TCF3 TET2 TMSB4X TNFAIP3 TNFRSF14 TP53 TP53BP1 TRAF2 UBE2A VMP1 WEE1 XBP1 XPO1 ZFP36L1

Column: hs9-6-e705-s001.xlsx-Table_S4-Hugo_Symbol
Genes (25): ARID5B B2M BCL7A BTG2 CD83 CREBBP CXCR4 DTX1 ETV6 H1-3 H1-4 H4C8 IGLL5 ITPKB KLHL6 NFKBIA NSD1 P2RY8 PIM1 PIM2 SGK1 SOCS1 TBC1D4 VMP1 ZFP36L1
